Source: Rummagene, which extracts columns of genes from supplementary tables. Genes are given as human symbols even where the study used another organism, and not in the table's order.

Genes (9): CLEC3B, F5, FAH, FN1, GPI, HSP90AA1, PDIA3, SAA1, SOD1
Column: fcvm-07-00101.nxml--Gene_name
Caption: (Supplementary Table 4) was performed on the 9 differential proteins (For a list see **Table 2**)  9 PR proteins differentially released in STEMI vs. SAPProteins unique to STEMIFAHProteins unique to SAPCLEC3BHSP90AA1Proteins with increased secretion in STEMIGPIPDIA3SAA1SOD1Proteins with decreased secretion in STEMIF5FN1

Genes (228): A1BG, A2M, ABCB9, ACTA1, ACTB, ACTG1, ACTN1, AFM, AGT, AHSG, ALB, ALDOA, AMBP, APCS, APOA1, APOA2, APOA4, APOB, APOC1, APOC2, APOC3, APOD, APOE, APOH, APOL1, APOM, APP, ARHGDIB, ARPC3, ATRN, AZGP1, B2M, BTD, C1QA, C1QB, C1QC, C1R, C1S, C2, C3, C4A, C4B, C4BPA, C5, C6, C7, C8A, C8B, C8G, C9, CA2, CALM1, CALR, CALU, CAP1, CCL5, CD5L, CD9, CEP290, CFB, CFH, CFHR1, CFI, CFL1, CLEC3B, CLIC1, CLU, COTL1, CP, CPB2, CPN2, CRP, CTSA, CTSC, CTSD, CUX1, CYP7A1, DCD, DNAJC13, ECM1, ENO1, F12, F13A1, F13B, F2, F5, FAH, FCN3, FERMT3, FGA, FGB, FGG, FLNA, FN1, GAPDH, GC, GGT1, GP1BA, GP5, GPI, GPX3, GSN, GSR, GSTO1, GSTP1, HBA1, HBB, HBD, HP, HPR, HPSE, HPX, HRG, HSP90AA1, HSPA5, HSPA8, IGFALS, IGLL5, ILK, ITGA2B, ITIH1, ITIH2, ITIH3, ITIH4, JCHAIN, JUP, KIF5C, KLKB1, KNG1, LDHA, LDHB, LGALS3BP, LGALSL, LIMS1, LPA, LRG1, LTBP1, LTF, LUM, LYZ, MMRN1, MSN, MTPN, MYH9, MYL6, NID1, NID2, NME2, NPEPPS, ORM1, ORM2, PARK7, PARVB, PDE4DIP, PDIA3, PDLIM1, PF4, PF4V1, PFN1, PGAM1, PGK1, PGLYRP2, PKM, PLEK, PLG, PNP, PON1, PPBP, PPIA, PPIB, PRDX6, PROS1, PRSS1, PSAP, RAP1B, RARRES2, RBP4, RSU1, SAA1, SAA4, SDC4, SELENOP, SERPINA1, SERPINA3, SERPINA4, SERPINA6, SERPINA7, SERPINB1, SERPINB6, SERPINC1, SERPIND1, SERPINE1, SERPINF1, SERPINF2, SERPING1, SH3BGRL3, SIGLEC16, SOD1, SPARC, SPTLC2, SRGN, TAGLN2, TF, TGFB1, THBS1, TIMP1, TLN1, TMSB4X, TPI1, TPM4, TREML1, TTR, TUBA1B, TUBA4A, TUBB, TUBB1, TXN, UACA, VCL, VCP, VTN, VWF, WDR1, WSB2, YWHAE, YWHAH, YWHAZ, ZYX
Column: Table_3.xlsx-Supplementary_Table_3-Unnamed_1
Caption: platelets and 1 protein fumarylacetoacetase (FAH) found released only from STEMI platelets (Figure 2B). **Supplementary Table 3**  Click here for additional data file

Paper: PMC7328343
